Gene lists read by software from the paper's tables and supplementary files (Rummagene). Names were converted to human gene symbols, whatever the organism studied; row order is not kept.

Genes (1504): ABHD17B ABHD18 ABI1 ABR ABT1 ABTB2 ACACB ACKR3 ACOX3 ACTR3 ACVRL1 ADAM15 ADAM18 ADAM19 ADAMTS1 ADAMTS5 ADAMTSL5 ADCY1 ADCYAP1 ADGRA1 ADGRG3 ADGRG5 ADGRL3 ADIPOR2 ADNP AEBP2 AFAP1 AFAP1L2 AFDN AFG3L2 AFTPH AGFG2 AGPAT4 AJAP1 AK2 AKAP1 AKAP6 AKAP8 AKIRIN1 AKNA AKR1D1 AKT2 AKTIP ALCAM ALDH1A3 ALX4 AMER1 AMFR AMMECR1 AMMECR1L ANGPTL2 ANK3 ANKH ANKRD42 ANKRD55 ANP32E AP1M1 AP1S3 AP2A2 AP3S2 APOLD1 APPL1 AQP9 AQR ARF6 ARFGEF1 ARFIP1 ARGLU1 ARHGAP12 ARHGAP20 ARHGAP32 ARHGAP35 ARHGAP6 ARHGEF2 ARHGEF4 ARID1A ARID2 ARID4B ARIH1 ARIH2 ARK2C ARL1 ARL13B ARL2BP ARL4D ARL5B ARL8B ARMC1 ARMH3 ARPC5L ARPP19 ARV1 ASAP2 ASB12 ASB14 ASB9 ASCL4 ASPH ASXL1 ATF7IP ATP11A ATP11C ATP1B1 ATP5F1C ATP6V1G1 ATP6V1H ATP8A1 ATRN AUTS2 AXL AZIN1 B3GALT1 B3GLCT B4GALT3 BACE1 BACH2 BAGE4 BAGE5 BANP BARHL1 BAZ2A BBOF1 BCAS1 BCL10 BCOR BEND4 BET1 BIN3 BLTP3A BLVRB BMP3 BMPR2 BNC2 BNIP3L BOD1 BOD1L1 BOD1L2 BOLA3 BPGM BPHL BRD3 BRINP1 C10orf88 C11orf87 C12orf43 C14orf119 C14orf180 C17orf58 C17orf75 C19orf53 C1QC C1orf162 C1orf174 C1orf198 C1orf52 C2orf66 C2orf69 C3orf80 C8A CA2 CABP2 CABYR CACHD1 CACNA1B CACNA1D CACNB3 CADM1 CADM2 CALCR CALHM5 CALML4 CAMKK2 CAMSAP1 CAMSAP2 CAND1 CAPN8 CAPNS1 CASK CAVIN2 CAVIN4 CBL CC2D2A CCDC136 CCDC138 CCDC30 CCDC54 CCDC68 CCDC71L CCDC77 CCDC85A CCL22 CCL28 CCN6 CCNG2 CCNH CCR4 CCR7 CCT6A CD14 CD200 CD2AP CD36 CD37 CD3E CD46 CD7 CDC14A CDC27 CDC42BPA CDC50A CDH11 CDH13 CDH15 CDH2 CDH9 CDHR3 CDK14 CDK16 CDKAL1 CDKN2AIP CDKN2B CDNF CDPF1 CDR2 CEBPZOS CELF1 CELSR2 CENPQ CEP164 CEP170 CEP170B CEP72 CEP85 CER1 CETN3 CFAP184 CFAP210 CFI CGGBP1 CGNL1 CHAD CHAMP1 CHD9 CHGA CHIC1 CHKA CHM CHODL CHP1 CHRNA9 CHST9 CHTOP CIRSR CISD3 CKAP5 CKS1B CLASP1 CLCC1 CLDN16 CLDND1 CLEC1A CLEC1B CLEC7A CLN6 CLPP CLUH CMPK2 CNKSR3 CNR1 CNTN4 COA1 COL19A1 COL2A1 COL4A3 COL4A5 COMMD8 COMMD9 COPS7B COPZ1 COQ3 COX11 COX15 COX19 COX6B1 CPEB2 CPLX2 CPNE6 CPOX CPSF6 CRCP CREBL2 CREBRF CRY1 CRY2 CSF2RB CSMD3 CSPP1 CST7 CT83 CTBP1 CTDSPL2 CTF1 CTNNAL1 CTNS CTPS1 CTPS2 CTSZ CTU2 CUL2 CUL3 CUTA CX3CL1 CXADR CXCL10 CXCL11 CYB5R3 CYP1A2 CYP1B1 CYP46A1 CYYR1 DAB1 DAB2IP DACH1 DACH2 DAG1 DAGLA DAPK3 DCAF10 DCAF7 DCDC2 DDA1 DDI2 DDIT4L DDX11 DDX3X DDX3Y DDX41 DDX6 DEFB118 DEK DENND1B DENND2C DENND4C DFFA DHRS3 DIO2 DIPK1A DLD DMAC2 DNAH3 DNAJC18 DNAJC19 DNAJC24 DNAJC5G DNAJC6 DOCK1 DOCK5 DOT1L DPAGT1 DTWD2 DUSP1 DUSP10 DUSP18 DUSP3 DVL1 DYNLT5 E2F3 E2F5 EBAG9 EDA2R EDEM3 EDIL3 EDNRA EEF2K EFCAB5 EFNA1 EFR3B EGFL6 EGFR EIF1 EIF1AX EIF4E EIF4G2 EIF5A2 ELAVL2 ELF2 ELMO2 EMB EMCN ENKUR ENOX1 ENPP1 ENY2 EP400 EPAS1 EPB41L2 EPB41L3 EPB41L4A EPHA5 EPHB2 EPN2 EPS8L3 EPSTI1 EQTN ERBIN ERCC6 ERI1 ETNK1 ETNK2 ETS2 ETV7 EVC2 EVPL EXO5 EYA3 F13B F2RL2 FABP7 FADS3 FAM107A FAM107B FAM117B FAM120A FAM133B FAM135A FAM13C FAM163A FAM169A FAM174A FAM177A1 FAM20C FAM219A FAM222B FAM76A FAM81A FAM91A1 FANCD2 FANCL FBRS FBXL12 FBXL15 FBXO11 FBXO28 FBXO45 FBXO48 FBXO5 FBXO8 FCAMR FCER1A FCHO2 FCRLA FERMT2 FGF1 FHIP2A FIBIN FILIP1 FKBP1A FLOT1 FLRT3 FMO3 FMO4 FMR1 FN1 FNTB FOXK1 FOXO1 FOXP2 FRAS1 FRMD5 FRRS1L FSCN1 FSTL5 FTO FUNDC1 FUOM FUT1 FUT4 FZD10 G3BP2 G6PD GAB2 GABARAPL1 GABRA2 GABRA4 GABRA5 GABRG2 GAD1 GALNT11 GALNT15 GALNT7 GATA2 GATD1 GBE1 GCA GCLC GCLM GDA GDAP2 GDF10 GGNBP2 GIGYF2 GJB2 GJB3 GLB1L3 GLCE GLDN GLP1R GLRB GLRX GLRX3 GLS GLT1D1 GMNC GNA11 GNAI1 GNAL GNAO1 GNAQ GNB4 GNG2 GNG3 GOLGA7B GOLGA8A GORASP2 GPAM GPATCH2 GPATCH2L GPC5 GPD1L GPER1 GPI GPN2 GPN3 GPR171 GPR176 GPX5 GRAMD1B GRB7 GRHL3 GRIA2 GRIA4 GRID1 GRIK2 GRIP1 GTF2H3 GTF3C3 GXYLT1 H3-3B H6PD HACD1 HADHA HAPSTR1 HBP1 HCFC2 HCN3 HDAC6 HDHD2 HECTD4 HELLS HEMK2 HEPACAM2 HERC6 HHAT HHIP HIF3A HIPK1 HMGA2 HMGB2 HMOX1 HNRNPA3 HNRNPH2 HNRNPK HNRNPR HOOK3 HOXA5 HOXB6 HOXC12 HP1BP3 HPCAL1 HSD17B13 HSD3B7 HSPA1A HSPB7 HYCC1 HYDIN IDNK IFI6 IGF2BP2 IGFBP1 IGSF3 IKZF4 IL12A IL12RB1 IL21 IL36RN IL7 ILDR2 ILF2 ILRUN IMPA1 INO80D INPP5A INPP5B INTS6 INTS6L INTS7 IP6K2 IQCJ-SCHIP1 IRAK4 ISOC1 ITFG2 ITGA6 ITGAL ITGB8 ITK ITPRIP JAG1 JAM2 JAM3 JMJD1C JMJD4 JPH3 KANSL1 KANSL1L KANSL3 KAT6B KATNBL1 KBTBD6 KBTBD8 KCMF1 KCNAB1 KCNE1 KCNG1 KCNMB2 KCNQ3 KCNQ5 KDM6A KDSR KEL KHDRBS2 KIAA0040 KIAA0753 KIAA1328 KIAA1549L KIF13A KIF18B KIF26A KIF3C KLF11 KLF15 KLF6 KLHL24 KLHL36 KLHL7 KLRK1 KMT2C KMT5A KNOP1 KPNA3 KPNA5 KRAS KRCC1 KREMEN1 KRT24 LACC1 LANCL2 LCA5 LCLAT1 LDLRAD3 LEP LEPR LHFPL2 LHX6 LHX8 LIMD2 LIMK1 LIN7C LIN9 LMO3 LMO7 LMX1B LONRF3 LRBA LRMDA LRP12 LRP4 LRRC1 LRRC19 LRRC2 LRRC4 LRRC7 LRTOMT LSMEM2 LUC7L3 LURAP1 LURAP1L LUZP1 LVRN LXN LYG1 LYPD6B LYRM1 LYRM2 LYSMD3 LYVE1 LZIC MACROH2A1 MAF1 MAN1A1 MAN1A2 MANBAL MAP10 MAP2K1 MAP3K13 MAP3K2 MAP6D1 MAPK14 MAPK8 MAPK9 MAPKAPK2 MAPKBP1 MAPT MARK3 MAST4 MATR3 MBD3 MBD4 MBIP MBL2 MBOAT7 MBTPS1 MCRIP1 MDM4 ME1 MED13 MED8 MEF2A MEF2D MELK MEOX1 MEOX2 METTL14 MEX3B MEX3C MFN1 MFSD2B MFSD6 MGAT4A MGAT5B MGST3 MICU1 MIDEAS MINDY2 MINDY3 MITD1 MKNK1 MKS1 MME MMEL1 MMGT1 MMP14 MMRN1 MOB3A MOB3B MON2 MORN3 MPHOSPH8 MPRIP MPZL2 MRNIP MROH8 MRPL34 MRPL35 MRPS27 MRPS28 MSI2 MSL1 MSL3 MTCL2 MTF1 MTF2 MTMR10 MTMR11 MTMR2 MTMR4 MTPAP MTX2 MTX3 MUC15 MYBPC3 MYCBP2 MYH15 MYO10 MYO1B MYO1D MYRF MYSM1 N4BP2 NAALAD2 NAALADL2 NANOS1 NASP NAV2 NAXD NCEH1 NCR1 NDRG3 NECTIN3 NEDD4 NEDD8 NEK1 NEK2 NEURL1B NEUROD1 NEXMIF NFAM1 NFAT5 NFATC1 NHLH2 NIBAN3 NIPAL4 NIPSNAP2 NIPSNAP3B NKAIN1 NLK NLN NLRC3 NLRP2 NME5 NOP2 NOTCH2 NOVA1 NPAS3 NPEPL1 NPEPPS NPHP1 NR1D2 NR5A2 NRF1 NRG1 NRP1 NRP2 NRXN1 NSMCE4A NSUN5 NTM NTN1 NTRK3 NUCB1 NUDCD1 NUDT4 NUFIP2 NUS1 NWD1 NWD2 NXN NXPH1 NXPH3 OLFML2A ONECUT2 OPRL1 OSMR OSTM1 OXR1 PACS2 PAG1 PAH PAICS PAK1 PAK6 PALB2 PANK3 PAPOLG PAPPA PARP11 PATZ1 PAX5 PBDC1 PBX3 PCBD2 PCCB PCDH1 PCDH10 PCDH11Y PCDH7 PCDH8 PCDH9 PCDHA1 PCDHA11 PCDHA12 PCDHA13 PCDHA2 PCDHA3 PCDHA4 PCDHA5 PCDHA6 PCDHA7 PCDHA9 PCDHAC1 PCDHAC2 PCDHB15 PCF11 PCGF3 PCNA PCNX1 PCP4L1 PCSK2 PCYT1B PDCD6IP PDCD7 PDE10A PDE4B PDE4D PDHX PDPK1 PDS5B PDZD2 PEA15 PEF1 PERP PEX10 PEX11A PEX11B PEX12 PEX5 PEX5L PFDN4 PFKFB3 PGGT1B PHACTR2 PHACTR4 PHAX PHC1 PHC2 PHF10 PHF12 PHF21A PHTF2 PIGN PIK3C2A PIK3C2B PIK3R6 PISD PITPNM3 PIWIL1 PKP1 PLA2G2C PLAGL2 PLCB4 PLCG2 PLCH1 PLCL2 PLCXD1 PLD1 PLEC PLEKHA1 PLEKHA3 PLEKHA5 PLEKHA6 PLEKHF2 PLEKHO2 PLIN3 PLK3 PLPP7 PLPPR5 PM20D2 PMP22 PNISR PNMA1 PNN POC1B POLE POLH POLR1G POLR2D POMP POU4F2 PPARA PPARGC1A PPFIA2 PPFIBP1 PPIL3 PPM1A PPP1CC PPP1R13B PPP1R1C PPP1R3A PPP1R7 PPP2R1B PPP2R2C PPP3R1 PPP4R4 PPTC7 PRDM1 PRDM11 PRDM2 PRELID3A PRICKLE3 PRIM2 PRKAB2 PRKCB PRLR PRMT5 PRMT6 PROCR PRPH2 PRR7 PRSS33 PRSS35 PSAT1 PSMC2 PSME4 PSTPIP2 PTH2R PTMS PTPN2 PTPRB PTPRD PTTG1IP PUM1 PUM2 PWWP2A PXN QPCTL RAB10 RAB11FIP2 RAB17 RAB27A RAB30 RAB36 RAB38 RAB3D RAB3GAP2 RAB6A RAB8A RAB8B RABIF RAD18 RAD9B RAG2 RAI1 RALGAPB RALGPS2 RAN RAP1GDS1 RAP2A RAPGEF2 RAPH1 RASD2 RASL10A RASL12 RBM11 RBM19 RBM26 RBM27 RBM4B RBM8A RBMS1 RBSN RC3H1 RCC1L RCC2 RCN2 RCOR2 RCOR3 RCVRN REEP5 RGN RGS7BP RHEBL1 RHOA RHOBTB2 RHOQ RIC8B RICTOR RIMS4 RING1 RIOK3 RIOX1 RIPK3 RLIG1 RMND5A RMND5B RNASE1 RNF122 RNF125 RNF146 RNF152 RNF183 RNF4 RNMT ROCK2 ROPN1L RORB RPL23A RPL36AL RPL37 RPL7L1 RPRD1B RPRD2 RPRML RPS19BP1 RPS29 RPS6KA3 RPS6KA6 RPUSD2 RRAS2 RSL24D1 RSPO1 RSPO3 RTL1 RUFY2 RUFY3 RWDD4 RYR2 S100Z SACS SALL1 SARM1 SATB1 SAXO1 SBDS SBNO1 SCAF11 SCARB1 SCARB2 SCIMP SCOC SDC3 SDHAF3 SDHC SEC11A SEC24B SECISBP2L SEMA3C SEMA3D SEMA4D SEMA4G SEMA6D SEPHS1 SETD5 SFR1 SFRP2 SGK1 SGMS1 SGPL1 SGSM2 SH2D4A SH3BGRL SH3PXD2B SH3TC2 SHTN1 SIM2 SINHCAF SIRT7 SLA2 SLAIN1 SLBP SLC12A7 SLC14A1 SLC15A4 SLC16A2 SLC17A5 SLC17A6 SLC1A2 SLC22A2 SLC24A2 SLC25A5 SLC26A1 SLC26A7 SLC26A9 SLC29A2 SLC2A13 SLC30A1 SLC35A3 SLC35A5 SLC35B2 SLC35D3 SLC35E2B SLC35E3 SLC35F3 SLC35F6 SLC35H1 SLC36A3 SLC38A12 SLC38A2 SLC49A4 SLC4A4 SLC4A7 SLC4A8 SLC5A1 SLC5A3 SLC6A13 SLC6A7 SLC71A2 SLC7A11 SLCO1A2 SLCO6A1 SLF2 SMAD2 SMARCE1 SMC3 SMCO3 SMG1 SMIM19 SMPX SMURF1 SMURF2 SNIP1 SNRNP48 SNRPD2 SNRPN SNTB1 SNX10 SNX25 SNX27 SNX5 SOCS5 SORBS1 SOS2 SOX15 SOX30 SOX6 SP3 SPATA2 SPATA6 SPATA6L SPDYA SPIN4 SPN SPOCK3 SPTY2D1 SRF SRGN SRL SRRM4 SRSF11 SRSF2 SSBP2 SSC4D SSH3 SSTR3 ST18 ST3GAL1 ST6GALNAC3 STAG2 STAM STARD3NL STC1 STEAP2 STEAP4 STK17B STK26 STK38 STKLD1 STUM STX5 STYX SULT1E1 SUMF2 SUN1 SUOX SYNGR1 SYNM SYPL1 SYT4 SZRD1 TAC1 TACC1 TADA1 TAF12 TAF1D TAF9B TAOK1 TATDN3 TBC1D19 TBC1D22B TBKBP1 TBL1XR1 TBX15 TC2N TCF21 TCHP TEAD1 TENM3 TENT2 TESK1 TESMIN TET1 TF TFPI TGFBR1 TGIF2 THAP12 THOC2 TIA1 TLCD5 TM4SF18 TM9SF3 TMCC2 TMED5 TMEFF2 TMEM100 TMEM108 TMEM120B TMEM129 TMEM131 TMEM151B TMEM154 TMEM181 TMEM184B TMEM200B TMEM201 TMEM214 TMEM223 TMEM242 TMEM52 TMEM60 TMEM65 TMEM70 TMEM71 TMEM86A TMPRSS11E TMSB4X TMTC3 TMUB2 TMX1 TNFSF13B TNFSF14 TNFSF15 TNFSF9 TNPO1 TNR TOP1 TOR1AIP2 TOX3 TP53 TP53TG3C TPGS2 TPH2 TPM3 TPP2 TRAK1 TRAPPC10 TRARG1 TREML2 TRHDE TRIM21 TRIM26 TRIM33 TRIM59 TRIM66 TRMT10A TRPS1 TRRAP TRUB2 TSFM TSHZ1 TSHZ3 TSPAN2 TSPAN3 TSPYL1 TTBK2 TTC36 TTC39A TTI2 TTYH3 TULP4 TXNL4B TYK2 TYRO3 UAP1L1 UBAP2 UBE2D2 UBE2E3 UBE2O UBE2Q1 UBE4A UBFD1 UBL3 UBR3 UCK2 UFM1 ULK2 UNC119B UNC80 UPF2 UPRT URM1 USP12 USP2 USP3 USP30 USP42 USP48 USP49 USP53 USP6NL UST UTP23 VAPB VAT1 VCAN VDAC2 VDR VEZF1 VEZT VHL VIRMA VMA12 VPS26A VPS26C VPS4B VSIG1 VSNL1 VTA1 WAC WDFY1 WDR31 WDR35 WDR45B WDR49 WDR7 WDR77 WFDC8 WIF1 WNT9B WWP1 WWP2 XCL1 XKRX XPO1 YAF2 YIPF6 YOD1 YPEL2 YPEL4 YTHDC1 YTHDF3 YWHAB YWHAQ YWHAZ ZBED5 ZBTB21 ZBTB24 ZBTB34 ZBTB39 ZBTB43 ZCCHC14 ZCCHC4 ZCCHC7 ZCCHC9 ZDHHC18 ZDHHC20 ZDHHC21 ZEB1 ZFAND5 ZFHX4 ZFPM2 ZKSCAN1 ZMAT3 ZMAT5 ZMIZ1 ZMYM4 ZNF124 ZNF148 ZNF18 ZNF197 ZNF215 ZNF23 ZNF233 ZNF235 ZNF25 ZNF256 ZNF268 ZNF274 ZNF296 ZNF30 ZNF317 ZNF318 ZNF322 ZNF346 ZNF354C ZNF384 ZNF394 ZNF445 ZNF532 ZNF544 ZNF554 ZNF572 ZNF621 ZNF639 ZNF7 ZNF70 ZNF711 ZNF800 ZNF81 ZNF99 ZNHIT1 ZSWIM6 ZSWIM9 ZYG11B ZZEF1 ZZZ3
Column: 12864_2018_5341_MOESM7_ESM.xlsx-Sheet1-Unnamed_3
Caption: A total of **7**  Table S7. List of putative target mRNAs for analyzed miRNAs and their expression values (FPKM) during different stages of pregnancy. (XLSX 325 kb)

Paper: PMC6302407
